Paper: PMC6199228
Gene lists read by software from the paper's tables and supplementary files (Rummagene). Names were converted to human gene symbols, whatever the organism studied; row order is not kept.

Column: ott-11-6981.nxml--Target_gene
Caption: Predicted targets of human miR-10a-5pBDNFARSJCRLF3HOXA3VWC2LRNF186SOBPTFRCSMAP1KPNA5HCN1FIGNDAZAP1HOXB3NR6A1KLHL29NCOR2ERGIC2ELOVL2USP46RPRD1AFLJ20373SDC1KCNA6CADM2FLRT2LIX1LRORBRORACYTH1SMTNL2GOLGA3ATCAYMAP3K7UBE2ITMEM183AERI3ATXN2XRN1LRRC8BGABRB2CNNM4IL1RAPL1ZMYND11IGDCC4ALPLKLF7NPAS3CECR6SSX2IPZNF367E2F7CELF2SNX18ONECUT1CTD-2267D19.3PRKAA2ELOVL6H3F3CH3F3BESRRGBAZ1BFNBP1LPAPD5TBX5CSRNP3BBXFAM196APRRT3IGSF1ACTG1EPHA2KIAA0247MDGA2HNRNPKJARID2KCTD16PALM2WWC2NR4A3NEDD4BCL6RP6-24A23.6CTNNBIP1WBP11TRIM2ZFAND5ANXA7CAMK2BMTMR3CTDSPLEPHA5SVOPST6GALNAC6RYBPELAVL2KIAA1429NR2C2TMEM167BKLHDC10GATA3PRR15LSH3D19ITSN1CLASP2FXR2ANKFY1E2F3SNX12MTF2SERTAD4TMEM168SHANK3ZNF280CHOXA1PDE7ADPF2CDK6CRKEBF2LPHN1TBC1D22BNFIXBLZF1CBX5CCNKPDE12FAM76ABMP2KGPCPD1MTF1MAP3K13ANK1PTENMANEALLANCL1SLC6A5ARIH2FOSL2NR5A2TRIM66GPR61KLC2MAPKBP1BAZ2BFBXO30SLC38A2NUP50PEA15TSPAN9CREB1GCLMAAK1ARRDC3SRSF1CNOT4MTSS1LPDE4APEX5LIFFO2KIAA1462NFE2L1MYT1LMIEF1NCOA6RNF180FRS2RASAL2TENM2ZNF608FZD2ARHGEF12MYCBPBACH2MLLT6TBL1XATF2GINS2FLT1CEP85LBEND3SPAG9KCTD17USF2LGALSLTPP2DLGAP2TMEM170BZBTB43L3MBTL3KIAA1549TNRC6BSAMD14INO80DCALCRTGOLN2TET2SUFUFADS3LEPRE1CAMK2GNFAT5MED1CNOT6RP11-766F14.2STARD13LCORHDAC4CCDC71LST8SIA1MBD5RBMS3THRABCL2L11FBXO28NT5DC1POLR3HANK3BICD2PAPOLAZXDCDLG5CCDC88ALYVE1PURBGJA9KCNH5WNK3STRNUNC5BFKBP15SHISA7AGO3CELF6MAP3K2TIAM1SCN3AZDHHC18ONECUT2SPTY2D1CHD6AKAP2BTRCSMURF1EPHA4WDR26GATAD2ARIMS2PURGPALM2-AKAP2NFASCELAVL3LHFPL4ARNTSTK35CEP350ZBTB16NUFIP2CLCN5C3orf14TFAP2ACSMD1MAPRE1UBXN7WAPALSLC9A7ZDHHC21RB1CC1DVL3SMAD2MCMBPOTUD7AAFF4KCNC3SLC25A1C14orf28SESN3SCARB2ZNF202SLC35G1IRS1AHSA2CADM1HTTCNTNAP5ZNF827CDH19
Genes (280): AAK1, ACTG1, ADGRL1, AFF4, AGO3, ALPL, ANK1, ANK3, ANKFY1, ANXA7, ARHGEF12, ARIH2, ARNT, ARRDC3, ARSJ, ATCAY, ATF2, ATXN2, BACH2, BAZ1B, BAZ2B, BBX, BCL2L11, BCL6, BDNF, BEND3, BICD2, BLZF1, BMP2K, BTRC, CADM1, CADM2, CALCR, CAMK2B, CAMK2G, CBX5, CCDC71L, CCDC88A, CCNK, CDH19, CDK6, CELF2, CELF6, CEP15, CEP350, CEP85L, CHD6, CLASP2, CLCN5, CNNM4, CNOT4, CNOT6, CNTNAP5, CREB1, CRK, CRLF3, CSMD1, CSRNP3, CTDSPL, CTNNBIP1, CYTH1, DAZAP1, DLG5, DLGAP2, DORIP1, DPF2, DVL3, E2F3, E2F7, EBF2, ELAVL2, ELAVL3, ELOVL2, ELOVL6, EPHA2, EPHA4, EPHA5, ERGIC2, ERI3, ESRRG, FADS3, FAM76A, FBXO28, FBXO30, FIGN, FKBP15, FLRT2, FLT1, FNBP1L, FOSL2, FRS2, FXR2, FZD2, GABRB2, GATA3, GATAD2A, GCLM, GINS2, GJA9, GOLGA3, GPCPD1, GPR61, H3-3B, H3-5, HCN1, HDAC4, HNRNPK, HOXA1, HOXA3, HOXB3, HTT, IFFO2, IGDCC4, IGSF1, IL1RAPL1, INO80D, INSYN2A, IRS1, ITSN1, JARID2, JCAD, KCNA6, KCNC3, KCNH5, KCTD16, KCTD17, KIAA1549, KLC2, KLF7, KLHDC10, KLHL29, KPNA5, L3MBTL3, LANCL1, LCOR, LGALSL, LHFPL4, LIX1L, LRRC8B, LYVE1, MANEAL, MAP3K13, MAP3K2, MAP3K7, MAPKBP1, MAPRE1, MBD5, MCMBP, MDGA2, MED1, MIEF1, MLLT6, MTF1, MTF2, MTMR3, MTSS2, MYCBP, MYT1L, NCOA6, NCOR2, NEDD4, NFASC, NFAT5, NFE2L1, NFIX, NPAS3, NR2C2, NR4A3, NR5A2, NR6A1, NT5DC1, NUFIP2, NUP50, ONECUT1, ONECUT2, OTUD7A, P3H1, PALM2AKAP2, PAPOLA, PDE12, PDE4A, PDE7A, PEA15, PEX5L, POLR3H, PRKAA2, PRR15L, PRRT3, PTEN, PURB, PURG, RASAL2, RB1CC1, RBMS3, RIMS2, RNF180, RNF186, RORA, RORB, RPRD1A, RYBP, SAMD14, SCARB2, SCN3A, SDC1, SERTAD4, SESN3, SH3D19, SHANK3, SHISA7, SLC25A1, SLC35G1, SLC38A2, SLC6A5, SLC9A7, SMAD2, SMAP1, SMTNL2, SMURF1, SNX12, SNX18, SOBP, SPAG9, SPTY2D1, SRSF1, SSX2IP, ST6GALNAC6, ST8SIA1, STARD13, STK35, STRN, SUFU, SUSD6, SVOP, TBC1D22B, TBL1X, TBX5, TENM2, TENT4B, TET2, TFAP2A, TFRC, TGOLN2, THRA, TIAM1, TMEM121B, TMEM167B, TMEM168, TMEM170B, TMEM183A, TNRC6B, TPP2, TRIM2, TRIM66, TSPAN9, UBE2I, UBXN7, UNC5B, USF2, USP46, VIRMA, VWC2L, WAPL, WBP11, WDR26, WNK3, WWC2, XRN1, ZBTB16, ZBTB43, ZDHHC18, ZDHHC21, ZFAND5, ZMYND11, ZNF202, ZNF280C, ZNF367, ZNF608, ZNF827, ZXDC
